Paper: PMC4605649
Gene lists read by software from the paper's tables and supplementary files (Rummagene). Names were converted to human gene symbols, whatever the organism studied; row order is not kept.

Column: pone.0139359.s010.xlsx-previous_studies-Unnamed_1
Caption: genes strengthening the concept of involvement of miRNAs-mRNAs/targets for coordinating heart development (S4 Fig, **S6 Table**)  Summary of KEGG analysis of CHL4 targets.(XLSX)  Click here for additional data file
Genes (17): ACTC1, B4GALT5, CTNS, GATA4, GATA6, GNAI1, GSN, IL4, INPP4A, MAGI3, MITF, PFKFB2, PLK1, TAB1, TRA2A, VAMP4, YY1

Column: pone.0139359.s006.xls-CHL1-Target
Caption: The target mRNAs from all six libraries were subjected to GO analysis (**S2 Table**)  Summary of miRNA targets and their scores with minimum free energy, identified in six libraries CHL1 –CHL6.(XLS)  Click here for additional data file
Genes (391): ABHD2, ABI1, ABRAXAS1, ACP2, ADA2, ADM, ADPGK, ADRM1, AGO3, AKAP14, AKAP9, AKR1A1, AKR1D1, ALDH8A1, ALLC, ALOX5, ANKRD44, AP2A2, AP3M2, AP5M1, AREL1, ARHGEF10L, ARID3B, ARPC2, ARRDC1, AS3MT, ASB12, ASMT, ATP5ME, ATP8A1, B4GALT5, B9D1, BAZ1A, BAZ1B, BCL2L15, BKGD, BPHL, BPNT1, BRD3, BUB1B, C17orf67, C4BPA, C8B, C8orf33, C9orf78, CA13, CA8, CACTIN, CALN1, CAMK4, CCDC180, CCDC60, CCDC88C, CCP110, CD44, CDK11B, CDK19, CDK6, CDK8, CELF1, CEP57, CFAP251, CFAP52, CFAP97D1, CHAC1, CHAF1B, CHMP2B, CHUK, CIAO2B, CILK1, CIMIP2A, CIP2A, CISD1, CLK1, CNTN6, COA8, COG6, COL14A1, COPS7A, COQ2, CPN1, CPNE1, CPXM2, CRIM1, CRLF3, CRYL1, CTR9, DCUN1D4, DDX52, DENND6A, DENND6B, DERL3, DGCR8, DGLUCY, DHX30, DHX36, DHX40, DIP2A, DLGAP2, DNAAF19, DNTT, DOCK4, DOLPP1, DPF3, DPM2, DPP6, DPY19L3, DSN1, DUS1L, DUSP12, DYNLT2, EEPD1, EFHD2, EIF2B3, EIF2B5, EIF3I, EIF4G1, EMB, EMC7, ENKD1, EPB41L4B, EPB41L5, EPHA3, ERCC3, EREG, ERH, EVL, EXOC2, EXOSC7, FA2H, FABP1, FAM114A2, FAM117A, FAM117B, FAM234B, FAM32A, FBN1, FDXR, FER1L6, FKBP6, FKBP7, FRMD1, GALNTL6, GAPVD1, GARRE1, GAS7, GATAD1, GBA2, GEMIN8, GLIS1, GNB1L, GOLPH3L, GPD1, GRB14, GRIA4, GRK5, GTF2A1, GTF2H1, GTF2IRD1, GTF3C3, GUF1, GULP1, GYPC, HAGH, HEATR3, HIF1A, HIP1, HPS3, HVCN1, HYCC1, IFT172, IL4, IMMT, INTS1, IPO11, IPO8, JPH3, KANK3, KCTD10, KCTD5, KDM3A, KIAA0930, KLHDC3, KLHL18, KLHL6, LBR, LCOR, LGTN, LIN28A, LIN7A, LMOD3, LPCAT1, LRRC49, LRRC8A, LY86, MAD2L1, MANSC1, MAP3K2, MBIP, MBLAC2, MBOAT1, MCUB, MED30, METTL5, METTL6, METTL9, MFSD6, MGST1, MINPP1, MKS1, MLXIP, MOSPD2, MRPL27, MRPL40, MTCL1, MTRF1, MYL3, MYL4, MYO19, MYO1H, NASP, NCF1, NCOA7, NDUFA11, NDUFAF6, NECAP2, NFKBIA, NME8, NPTX1, NUFIP1, NUP188, NUP205, OGFOD2, OPHN1, OSGEPL1, OSTF1, P3H2, PCGF6, PCNP, PCNT, PDE4D, PDGFRL, PDS5B, PDZK1, PEMT, PFKFB2, PHACTR4, PHTF1, PIK3C2G, PITPNB, PKN3, PLA2G12B, PLEK2, PLEKHG7, PLEKHH1, PLEKHJ1, PLK4, PLPP1, PM20D2, POLR1F, POLR2E, POLR3E, PPID, PPIL4, PPP1R21, PRKCH, PRKDC, PSMC3IP, PSMD5, PTHLH, PTPN22, PTPRM, PUM3, PYGO1, QSER1, QTGAL, RABEP1, RABL3, RAP2C, RASL12, RBM19, RFLNB, RFTN2, RGS18, RICTOR, RNF111, RNF13, RNF7, RO60, RPS19BP1, RPS25, RRM2B, RRP12, RUNX1T1, RUSC1, SASH1, SDHAF3, SEC31B, SFRP4, SFSWAP, SFT2D2, SGO2, SHISA2, SHISA5, SIMC1, SKA3, SLC12A3, SLC12A4, SLC13A3, SLC15A5, SLC16A5, SLC1A4, SLC27A4, SLC41A1, SLC46A3, SMC3, SNX4, SPCS2, SPECC1, SPG11, SPPL3, SSBP3, ST13, STAG1, STAG2, STKLD1, SUB1, SUDS3, SYNE1, SYPL1, TACC1, TAF7, TAX1BP3, TBX2, TDP1, TFAM, TFEC, TIAL1, TIMM17A, TIMP4, TJP3, TMEFF2, TMEM156, TMEM170A, TMEM254, TMEM255A, TMEM259, TMEM70, TMX1, TNFRSF6B, TNS1, TOM1L1, TOMM34, TOPAZ1, TOX3, TPST2, TRA2A, TRARG1, TRIM36, TRIM59, TRIM8, TRRAP, TSPAN18, TSPAN9, TTC32, TTC36, TUBGCP3, TUT7, TXNDC9, UBE3C, UPK3BL1, USP10, UTP25, UVRAG, VAC14, VAMP1, VMP1, VPS39, VPS45, WAC, WBP2NL, WDFY2, WDR43, WDR44, WWP1, XPC, XYLT1, ZBTB44, ZC3HC1, ZMYND8, ZNRF1

Column: pone.0139359.s006.xls-CHL2-Target
Genes (342): ABHD2, ADAMTS7, ADPRS, ADRM1, AFAP1L1, AFF4, AGK, AGO3, AHSA1, AKAP9, ALOX5, ANKRD27, AP1G1, AREL1, ARHGEF10L, ARID3B, AS3MT, ASB1, ASB12, ASMT, ATG13, ATP10D, ATP5ME, ATP6V1C2, B4GALT5, BAZ1A, BBS2, BBS9, BEND7, BFAR, BKGD, BMAL2, BRD1, BSDC1, BZW2, C17orf67, C2CD5, C5orf34, C9orf78, CA13, CATSPERE, CCDC180, CCDC6, CCDC88C, CDK15, CDK19, CDK6, CDKN2C, CDKN3, CELF1, CEP57, CETN3, CFAP97, CIMAP3, CIMIP2A, CLK1, COA8, COL14A1, COMMD8, COPB2, COQ8A, CPEB3, CPNE1, CPXM2, CRIM1, CRLF3, CSE1L, CUTA, DDR2, DDX52, DENND6A, DGCR8, DHX33, DHX40, DNTT, DPP6, ECSCR, EEPD1, EIF2B5, ELOC, ENG, ENPP1, EPHA3, EPHA5, ERH, ETFA, EVL, EXOC2, FABP1, FAH, FAM199X, FAM20A, FAM32A, FASTKD1, FBLIM1, FBN1, FER1L6, FGFR1, FNDC3B, FSTL1, GAPVD1, GAS7, GDI2, GHITM, GIGYF2, GNAI1, GNB3, GNB5, GOLM2, GPD1, GSN, GTF2A1, GTF3C5, GXYLT1, HAGH, HHATL, HIF1A, HINFP, HIP1, HIRA, HMG20A, HMGCL, HPS3, HVCN1, ICOSLG, IGF2BP2, IL2RG, IL4, IL7, INPP4A, INTS1, ITM2B, JARID2, KANK3, KCNC4, KIFAP3, KLF11, KLHL18, KLHL6, LANCL2, LARGE1, LARP4, LBR, LIG1, LIN7A, LMO7, LPAR6, LRRC49, LRRC8A, LTBP1, MAGI3, MALL, MAP2K2, MAP4, MARK1, MBOAT1, MCL1, MDGA2, MED21, MED30, MIOS, MPHOSPH8, MTPAP, MTRF1, MTUS1, MYD88, MYL3, MYO19, N4BP2L2, NALCN, NCOA2, NCOA7, NDRG4, NDUFAF6, NECAP2, NKAIN2, NOP58, NQO2, NRG4, NTAN1, NTM, NUFIP1, NUP188, OIP5, OPHN1, ORC3, ORMDL2, OSGEPL1, OSTF1, OTULINL, P3H3, PADI3, PALMD, PBLD, PCGF6, PDCD2L, PDCL3, PDE1C, PDE4D, PDE6C, PDXK, PFKFB2, PGRMC1, PHF10, PHTF1, PHTF2, PIGR, PIK3C2G, PIP5K1C, PITPNB, PKN3, PLA2G12B, PLEKHG7, PLEKHH1, PLEKHO1, PLK1, PLPP1, PLPP6, PLXNC1, POLR2I, PPID, PPP1R21, PPP2R3C, PRKAA1, PRKCE, PRKD1, PSME3IP1, PSPH, PSTPIP1, PYGO1, RABGEF1, RAMP1, RAPGEF1, RB1, RBBP8, RBM7, RBP5, RBP7, REPS1, RICTOR, RIPK1, RNF13, RNF2, RNF7, RPAIN, RPTOR, RRM2B, RRP7A, RUBCN, RYBP, SAMSN1, SAP30BP, SAR1B, SARNP, SEC31B, SEMA7A, SENP2, SETD4, SFT2D2, SGO2, SH3KBP1, SHROOM3, SIK3, SKA3, SLA, SLC11A1, SLC12A4, SLC13A3, SLC15A5, SLC16A5, SLC17A9, SLC1A4, SLC47A2, SLC49A4, SLC60A1, SNAPC1, SNORC, SNX14, SNX4, SPCS2, SPG11, ST6GALNAC2, ST7, STAG1, SUB1, SYNCRIP, TAB1, TAF2, TAX1BP3, TBC1D22B, TBX2, TBX6, TDP1, TENT4B, TERF1, THAP4, THY1, TJP1, TJP3, TM9SF3, TM9SF4, TMEM140, TMEM254, TMEM259, TMEM268, TMEM41A, TMEM64, TMX1, TNFRSF13C, TNR, TOMM34, TOPAZ1, TRA2A, TRIM36, TRIM59, TRRAP, TSNAX, TSPAN1, TSPAN9, TUBGCP6, VAMP1, VAV2, VPS39, VSIG10, WDFY2, WDR43, WDR44, WDR91, XYLT1, YLPM1, ZBTB10, ZBTB44, ZC3HAV1, ZCRB1, ZDHHC16, ZDHHC5, ZFAND3, ZMYM3, ZNF341, ZNF511, ZNF622, ZPLD1

Column: pone.0139359.s006.xls-CHL3-Target
Genes (446): ABCA7, ABHD10, ABHD2, ABI1, ABRAXAS1, ACOT11, ACP2, ACSS3, ADAMTS7, AGO3, AGTRAP, AIFM2, AKAP14, AKR1A1, AKR1D1, ALLC, ANKRD27, ANKRD44, ANKZF1, AP2A2, AP3M2, AP4B1, APLP2, AREL1, ARFRP1, ARHGAP22, ARHGEF10L, ARMH3, AS3MT, ASB12, ASMT, ASNS, ATG13, ATP13A1, ATP5ME, ATP8A1, B4GALT2, B4GALT5, B9D1, BAZ1A, BAZ1B, BAZ2B, BBS9, BCLAF1, BKGD, BOC, BOK, BPNT1, BSDC1, BUB1B, C17orf67, C17orf75, C2CD5, C2orf42, C5orf34, C8B, C8orf33, CA13, CACTIN, CAMK4, CARD9, CCDC180, CCDC88C, CCP110, CD3D, CD44, CD8A, CDC14B, CDK11B, CDK15, CDK19, CDK8, CELF1, CFAP52, CFAP97, CFAP97D1, CHAF1B, CHMP2B, CHMP7, CHRDL2, CHUK, CIAO2B, CILK1, CIMAP3, CIMIP2A, CISD1, CLDN10, CLINT1, CLK1, COA3, COA8, COL14A1, COPS7A, COQ2, COTL1, CPEB3, CPN1, CPNE1, CPXM2, CRIM1, CRLF3, CTNS, DCUN1D4, DENND6A, DENND6B, DERL3, DGCR8, DHX30, DHX33, DHX36, DHX40, DIP2A, DLGAP2, DNAAF19, DNTT, DOLPP1, DPF3, DPP6, DPY19L3, DPYSL4, DRC4, DYNLT2, EDARADD, EEPD1, EFHD2, EIF2A, EIF2B5, EIF4G1, EMB, EML1, ENKD1, EPB41L5, EPHA3, EPS15, EREG, ERH, ETFA, EXOSC7, FA2H, FABP1, FABP3, FAM114A2, FAM117A, FAM32A, FBN1, FBXW5, FCHSD2, FDXR, FER1L6, FKBP6, FNDC3B, FSTL1, GAPVD1, GAS7, GATAD1, GBA2, GEMIN8, GIT2, GNB1L, GOLPH3L, GPD1, GPR37, GRB14, GSN, GTF2A1, GTF2H1, HEATR3, HHATL, HINFP, HMG20A, HMGCL, HVCN1, ICMT, IFT172, IGBP1, IL4, IMMT, INPP4A, INTS1, IPO13, IPO8, JPH1, JPH3, KANK3, KCNC4, KDF1, KDM2B, KLHDC3, KLHL18, KLHL21, KLHL28, KLHL6, KLHL7, L3MBTL2, LAPTM5, LBR, LCOR, LEMD2, LGALS8, LGTN, LIG1, LIN28A, LIN7A, LMOD2, LMOD3, LPCAT1, LRRC49, LTBP1, MAD2L1, MAEL, MAGI1, MAGI3, MAK16, MAL, MBOAT1, MED30, MELTF, METTL5, METTL6, METTL9, MFSD6, MGST1, MINPP1, MIOS, MLXIP, MND1, MOSPD1, MPHOSPH8, MRPL27, MRPL40, MTCL1, MTRES1, MTRF1, MYL3, MYL4, MYO19, MYO1D, NALCN, NASP, NAT9, NCOA2, NDRG4, NDUFA11, NDUFAF6, NDUFS7, NECAP2, NFKBIA, NKAP, NPTX1, NQO2, NUFIP1, NUP188, NUP205, NXN, OGFOD2, OMA1, OPHN1, OSTF1, OTULINL, OXNAD1, PABPC1L, PARP6, PCGF6, PCNP, PCNT, PDCL3, PDE1C, PDGFRL, PDS5B, PDZK1, PFKFB2, PHACTR4, PHKA1, PHTF1, PIK3C2G, PITPNB, PKN3, PLA2G12B, PLEK2, PLEKHG7, PLEKHH1, PLEKHJ1, PLEKHO1, PLK4, PLPP1, PLPP7, POF1B, POLD3, POLR1F, POLR2E, PPID, PPIL4, PPP1R21, PRAM1, PRKCE, PRKCH, PRKDC, PSD3, PSMC3IP, PSPH, PSTPIP1, PTER, PTPN6, PTPRM, PXDNL, PXK, PYGO1, PYROXD2, QTGAL, RAP2C, RAVER2, RBM19, RFLNB, RFTN2, RGS14, RHPN1, RICTOR, RIMBP2, RIPK1, RLBP1, RNF13, RNF207, RNF7, RO60, ROCK1, RPL22, RPS19BP1, RPS25, RPS29, RRM2B, RRP12, RUBCN, RUNX1T1, RUSC1, SAP30BP, SASH1, SASH3, SDHAF3, SEC31B, SERTAD2, SFI1, SFT2D2, SGO2, SH2D3C, SH2D4A, SHISA2, SHISA5, SIMC1, SIRAL1, SKA3, SLC12A4, SLC15A5, SLC16A5, SLC27A4, SLC41A1, SLC43A3, SLC46A3, SLC47A1, SLC60A1, SMC4, SNORC, SNX4, SPCS2, SPECC1, SPG11, SPPL3, ST13, ST6GALNAC2, ST7, STAG1, STAG2, STK25, STKLD1, STRIP2, SUB1, SYCP2L, SYNCRIP, SYNE1, SYPL1, TAB1, TAF7, TAX1BP3, TBC1D1, TCFL5, TFAM, THAP4, TIAL1, TIMM17A, TJP1, TJP3, TM9SF3, TMEM170A, TMEM254, TMEM255A, TMEM259, TMEM268, TMEM38A, TMEM70, TNMD, TNNI1, TNRC6A, TNS1, TOMM34, TOPAZ1, TOX3, TP53TG5, TPST2, TRA2A, TRAM1, TRARG1, TRIM36, TRIM59, TRIM8, TRRAP, TSC2, TSC22D2, TSNAX, TSPAN18, TTC13, TTC36, TUBGCP4, TUBGCP6, TXNDC9, UBAP1, UBAP1L, UBE3C, USP10, UTP25, VAC14, VPREB3, VPS39, VPS45, WASHC4, WDFY2, WDR43, WDR44, XPC, XYLT1, YLPM1, ZAP70, ZBTB44, ZBTB8B, ZC3HAV1, ZFP92, ZNF598, ZNRF1

Column: pone.0139359.s006.xls-CHL4-Target
Genes (347): ACP2, ADAMTS7, ADPRS, ADRM1, AFAP1L1, AFF4, AHSA1, AKAP14, AKAP9, AKR1D1, ALLC, ALOX5, ANKRD27, AP1G1, AP3M2, ARHGEF10L, ARID3B, AS3MT, ASB1, ASB12, ATP10D, ATP5ME, ATP6V1C2, ATP8A1, B4GALT5, B9D1, BBS2, BBS9, BEND7, BKGD, BMAL2, BPNT1, BSDC1, BUB1B, BZW2, C17orf67, C6orf62, C9orf78, CAMK4, CATSPERE, CCDC88C, CDK11B, CDK19, CDK6, CDK8, CELF1, CEP57, CFAP52, CFAP97, CHUK, CILK1, CIMIP2A, CISD1, CLK1, COMMD8, COPB2, COQ2, CPEB3, CPNE1, CPXM2, CRIM1, CRLF3, CSE1L, DCLRE1C, DCUN1D4, DDR2, DENND6B, DERL3, DGCR8, DHX33, DHX36, DHX40, DIP2A, DLGAP2, DNAAF19, DNTT, DOCK5, DPF3, DPY19L3, DYNLT2, ECSCR, EEPD1, EIF2B5, EIF4G1, ELOC, ENG, ENPP1, EPHA3, EPHA5, ERH, ETFA, EVL, EXOC2, FA2H, FAH, FAM114A2, FAM199X, FAM20A, FASTKD1, FBLIM1, FBN1, FBXW5, FDXR, FGFR1, FKBP6, FSTL1, GBA2, GDI2, GHITM, GIGYF2, GNAI1, GNB3, GNB5, GOLM2, GOLPH3L, GRB14, GSN, GTF2A1, GTF2H1, GXYLT1, HAGH, HEATR3, HHATL, HIF1A, HIP1, HIRA, HMG20A, HMGCL, HPS3, HVCN1, ICOSLG, IFT172, IL2RG, IL4, IL7, IMMT, INPP4A, INTS1, IPO8, ITM2B, JPH3, KIFAP3, KLHDC3, KLHL6, LARGE1, LARP4, LBR, LCOR, LGTN, LIG1, LIN28A, LIN7A, LMO7, LPAR6, LRRC49, LRRC8A, LTBP1, MAGI3, MALL, MAP2K2, MAP4, MARK1, MBOAT1, MCL1, MED21, METTL6, METTL9, MGAT4C, MGST1, MINPP1, MIOS, MLXIP, MPHOSPH8, MRPL40, MTPAP, MTRF1, MTUS1, MYL4, MYO19, N4BP2L2, NALCN, NCOA7, NDRG4, NDUFAF6, NECAP2, NKAIN2, NOP58, NRG4, NTAN1, NTM, OGFOD2, ORC3, ORMDL2, OSGEPL1, P3H3, PADI3, PALMD, PBLD, PCGF6, PCNP, PDCD2L, PDE1C, PDE4D, PDE6C, PDGFRL, PDXK, PFKFB2, PGRMC1, PHTF1, PHTF2, PIGR, PIK3C2G, PIP5K1C, PITPNB, PKN3, PLA2G12B, PLEK2, PLEKHH1, PLEKHJ1, PLEKHO1, PLK1, PLK4, PLPP6, PLXNC1, POLR1F, POLR2I, PPP1R21, PPP2R3C, PRKAA1, PRKCH, PRKDC, PSME3IP1, PSPH, PSTPIP1, PTPRM, PYGO1, QTGAL, RAMP1, RAP2C, RB1, RBBP8, RBM7, RBP5, RBP7, REPS1, RFLNB, RICTOR, RNF2, RPAIN, RPS25, RPTOR, RRP7A, RUNX1T1, RUSC1, SAMSN1, SAP30BP, SAR1B, SARNP, SASH1, SEC31B, SEMA7A, SETD4, SETD7, SH3KBP1, SHISA2, SHISA5, SHROOM3, SIK3, SIMC1, SIN3B, SKA3, SLA, SLC11A1, SLC12A4, SLC13A3, SLC16A5, SLC17A9, SLC1A4, SLC41A1, SLC46A3, SLC47A2, SLC60A1, SNAPC1, SNX14, SNX4, SPCS2, SPECC1, SPG11, ST13, ST6GALNAC2, STAG2, STKLD1, SUB1, SYPL1, TAB1, TAX1BP3, TBC1D22B, TBX2, TBX6, TDP1, TERF1, TFAM, THAP4, THY1, TIMM17A, TJP1, TJP3, TM9SF4, TMEM140, TMEM255A, TMEM259, TMEM268, TMEM41A, TMEM70, TMX1, TNFRSF13C, TNMD, TNR, TOMM34, TOPAZ1, TOX3, TRA2A, TRRAP, TSNAX, TSPAN1, TSPAN9, TTC36, UTP25, VAMP1, VAMP4, VPS45, VSIG10, WDR20, WDR44, WDR91, XPC, XYLT1, YLPM1, ZBTB10, ZBTB44, ZDHHC16, ZDHHC5, ZFAND3, ZMYM3, ZNF341, ZNF511, ZPLD1

Column: pone.0139359.s006.xls-CHL5-Target
Genes (330): ABRAXAS1, ADAMTS7, ADPRS, ADRM1, AFAP1L1, AFF4, AHSA1, AKAP9, ALDH8A1, ALOX5, ANKRD27, AP1G1, AP2A2, AREL1, ARHGEF10L, ARID3B, ARID4A, ARPC2, ARVCF, AS3MT, ASB1, ASB12, ATG13, ATP10D, ATP5ME, ATP6V1C2, B4GALT5, BAZ1B, BBS9, BEND7, BKGD, BMAL2, BSDC1, BZW2, C17orf67, C2CD5, C5orf34, C9orf78, CA8, CATSPERE, CCDC88C, CD8A, CDK15, CDK19, CDK6, CELF1, CEP57, CFAP97, CIMIP2A, CIP2A, CLK1, CLN5, CNTN6, COL18A1, COMMD8, COPB2, CPEB3, CPN1, CPNE1, CPXM2, CRIM1, CRLF3, CRYL1, CSE1L, DDR2, DGCR8, DHX30, DHX33, DHX36, DHX40, DNTT, DUS1L, ECSCR, EEIG1, EEPD1, EIF2B3, EIF2B5, EIF3I, ELOC, EMB, ENG, ENPP1, EPHA3, EPHA5, ERH, ETFA, EVL, EXOC2, EZH2, FAH, FAM161B, FAM199X, FAM20A, FASTKD1, FBN1, FGFR1, FKBP7, FNDC3B, FSTL1, GDI2, GEMIN8, GHITM, GIGYF2, GNAI1, GNB3, GNB5, GOLM2, GPR26, GSN, GTF2A1, GTPBP6, GXYLT1, HAGH, HHATL, HIF1A, HINFP, HIP1, HIRA, HMG20A, HMGCL, HPS3, HVCN1, ICOSLG, IL17F, IL4, IL7, INPP4A, INTS1, IPO11, IRAK4, ITM2B, KIAA0930, KIFAP3, KLHL6, LARGE1, LARP4, LBR, LIG1, LIN7A, LMO7, LPAR6, LRRC49, LRRC8A, LTBP1, LZTR1, MAGI3, MALL, MAP2K2, MAP4, MARK1, MBOAT1, MCL1, MED21, MIOS, MOSPD2, MPHOSPH8, MTPAP, MTRF1, MTUS1, MYD88, MYO19, MYO1D, N4BP2L2, NALCN, NCOA2, NCOA7, NDRG4, NDUFAF6, NECAP2, NKAIN2, NOP58, NQO2, NRG4, NTAN1, NTM, NUFIP1, NXN, ORC3, ORMDL2, OSGEPL1, OTULINL, P3H2, P3H3, PADI3, PALMD, PAXBP1, PBLD, PCGF6, PDCD2L, PDCL3, PDE1C, PDE4D, PDE6C, PDXK, PFKFB2, PGRMC1, PHTF1, PHTF2, PIGR, PIK3C2G, PIP5K1C, PITPNB, PKN3, PLA2G12B, PLEKHH1, PLEKHO1, PLK1, PLPP6, PLXNC1, POLR2I, PPP1R21, PPP2R3C, PPRC1, PRKAA1, PRKCE, PRRC2B, PSME3IP1, PSPH, PSTPIP1, PUM3, PYGO1, RAMP1, RASL12, RB1, RBBP8, RBM7, RBP5, RBP7, REPS1, RICTOR, RIPK1, RNF111, RNF13, RNF2, RPAIN, RPS6KB1, RPTOR, RRP7A, RUBCN, SAMSN1, SAP30BP, SAR1B, SARNP, SEC31B, SEMA7A, SERINC3, SETD4, SH3KBP1, SHROOM3, SIK3, SKA3, SLA, SLC11A1, SLC12A4, SLC13A3, SLC16A5, SLC17A9, SLC1A4, SLC35B1, SLC47A1, SLC47A2, SLC60A1, SNAPC1, SNORC, SNX14, SNX4, SPCS2, SPG11, ST6GALNAC2, ST7, SUB1, SYNCRIP, TAB1, TAPT1, TAX1BP3, TBC1D1, TBC1D22B, TBX2, TBX6, TCP11L2, TDO2, TDP1, TERF1, THAP4, THY1, TIMP4, TJP1, TJP3, TM9SF3, TM9SF4, TMEM140, TMEM259, TMEM268, TMEM41A, TMX1, TNFRSF13C, TNFRSF18, TNR, TNS1, TOMM34, TOPAZ1, TRA2A, TRRAP, TSNAX, TSPAN1, TSPAN9, TUBGCP6, TUT7, VAMP1, VAPB, VBP1, VMP1, VSIG10, WAC, WDFY2, WDR44, WDR91, YLPM1, ZBTB10, ZBTB44, ZC3HAV1, ZC3HC1, ZDHHC16, ZDHHC5, ZFAND3, ZNF341, ZNF410, ZNF511, ZNRF1, ZPLD1

Column: pone.0139359.s006.xls-CHL6-Target
Genes (530): ABCA7, ABHD10, ABHD2, ABI1, ABRAXAS1, ACOT11, ACP2, ACSS3, ADAMTS7, ADM, ADPGK, ADPRS, ADRM1, AFF4, AGO3, AGTRAP, AHSA1, AIFM2, AKAP14, AKAP9, AKR1D1, ALLC, ALOX5, AMMECR1L, ANKRD27, ANKZF1, AP3M2, AP4B1, APLP2, ARFRP1, ARHGAP22, ARHGEF10L, ARID3B, ARMH3, ARRDC1, AS3MT, ASB1, ASB12, ASMT, ASNS, ATP10D, ATP13A1, ATP5ME, ATP6V1C2, ATP8A1, B4GALT2, B4GALT5, B9D1, BAZ1A, BAZ1B, BAZ2B, BCLAF1, BEND7, BKGD, BMAL2, BOC, BOK, BPNT1, BSDC1, BUB1B, BZW2, C17orf67, C17orf75, C2orf42, C9orf78, CA13, CALD1, CALN1, CAMK4, CARD9, CATSPERE, CCDC180, CCDC60, CCDC88C, CD3D, CD8A, CDC14B, CDK11B, CDK19, CDK6, CDK8, CDKN2C, CDKN3, CELF1, CEP57, CETN3, CFAP52, CHAC1, CHAF1B, CHMP7, CHRDL2, CHUK, CILK1, CIMAP3, CIMIP2A, CISD1, CLDN10, CLINT1, CLK1, COA3, COA8, COL14A1, COL1A1, COMMD6, COMMD8, COPB2, COPS7A, COQ2, COQ8A, COTL1, CPEB3, CPN1, CPNE1, CPXM2, CRIM1, CRLF3, CSE1L, CTNS, DCUN1D4, DDX52, DENND6A, DENND6B, DERL3, DGCR8, DGLUCY, DHX33, DHX36, DHX40, DIP2A, DLGAP2, DNAAF19, DNTT, DOCK4, DPF3, DPM2, DPP6, DPY19L3, DPYSL4, DRC4, DUSP12, DYNLT2, EDARADD, EEPD1, EIF2A, EIF2B5, EIF4G1, ELOC, EML1, ENG, ENPP1, EPC1, EPHA3, EPHA5, EPS15, EREG, ERH, ETFA, EVL, EXOC2, FA2H, FABP1, FABP3, FAH, FAM114A2, FAM117B, FAM199X, FAM234B, FAM32A, FASTKD1, FBN1, FBXW5, FCHSD2, FDXR, FER1L6, FGFR1, FKBP6, FKBP9, FSTL1, GAPVD1, GARRE1, GAS7, GBA2, GDI2, GIT2, GLA, GLIPR1, GNAI1, GNB3, GNB5, GOLM2, GOLPH3L, GPD1, GPR37, GRB14, GRIA4, GSN, GTF2H1, GTF2IRD1, GUF1, GXYLT1, HAGH, HEATR3, HIF1A, HIP1, HIRA, HMGCL, HPS3, HVCN1, ICMT, ICOSLG, IFT172, IGBP1, IGF2BP2, IL4, IL7, IMMT, INPP4A, IPO13, IPO8, JPH1, JPH3, KANK3, KCNC4, KCTD5, KDF1, KDM2B, KDM3A, KIFAP3, KLHDC3, KLHL18, KLHL21, KLHL28, KLHL6, KLHL7, KRR1, L3MBTL2, LANCL2, LAPTM5, LARGE1, LBR, LCOR, LEMD2, LGALS8, LGTN, LIN28A, LIN7A, LMO7, LMOD2, LMOD3, LPCAT1, LRRC49, LRRC8A, LY86, MAEL, MAGI1, MAGI3, MAK16, MAL, MAP2K2, MARK1, MBOAT1, MCL1, MCUB, MDGA2, MEAF6, MED21, MED30, MELTF, METTL6, METTL9, MGST1, MINPP1, MIOS, MLXIP, MND1, MOSPD1, MPHOSPH8, MRPL27, MRPL40, MTCL1, MTPAP, MTRES1, MTRF1, MYD88, MYL2, MYL3, MYL4, MYO19, MYO1D, N4BP2L2, NAGA, NAT9, NCF1, NCOA7, NDUFAF6, NDUFS7, NECAP2, NEO1, NFKBIA, NKAIN2, NKAP, NOP58, NPC2, NPTX1, NRG4, NTAN1, NTM, NUFIP1, NUP188, NXN, OGFOD2, OMA1, OPHN1, OSGEPL1, OSTF1, OXNAD1, P3H3, PABPC1L, PADI3, PALMD, PARL, PARP6, PCDHAC2, PCGF6, PCNP, PDCD2L, PDE4D, PDE6C, PDGFRL, PDXK, PDZK1, PFKFB2, PHF10, PHKA1, PHTF1, PHTF2, PIGR, PIK3C2G, PITPNB, PKN3, PLA2G12B, PLEK2, PLEKHG7, PLEKHH1, PLEKHJ1, PLK1, PLK4, PLPP1, PLPP6, PLPP7, POF1B, POLD3, POLR1F, POLR2E, POLR2I, PPID, PPIL2, PPP1R21, PRAM1, PRKAA1, PRKCH, PRKD1, PRKDC, PSD3, PSMC3IP, PSPH, PTER, PTHLH, PTPN6, PTPRM, PXDNL, PXK, PYGO1, PYROXD2, QTGAL, RAMP1, RAP2C, RAVER2, RBP7, REPS1, RFLNB, RFTN2, RGS14, RGS18, RHPN1, RIC8B, RICTOR, RIMBP2, RLBP1, RNF207, RNF7, ROCK1, RPAIN, RPL22, RPS25, RPS29, RPTOR, RRM2B, RRP7A, RUSC1, RYBP, SAMSN1, SAP30BP, SASH1, SASH3, SCYL2, SEC31B, SENP2, SERTAD2, SFI1, SFT2D2, SGO2, SH2D3C, SH2D4A, SH3KBP1, SHISA2, SHISA5, SHROOM3, SIK3, SIMC1, SIRAL1, SKA3, SLA, SLC12A3, SLC12A4, SLC13A3, SLC15A5, SLC16A5, SLC17A9, SLC27A4, SLC41A1, SLC43A3, SLC46A3, SLC47A1, SLC47A2, SLC49A4, SMC3, SMC4, SNAPC1, SNORC, SNX14, SNX4, SPCS2, SPECC1, SPG11, SSMEM1, ST13, ST6GALNAC2, STAG1, STAG2, STK25, STKLD1, STRIP2, SUB1, SUDS3, SYCP2L, SYNE1, SYPL1, TAB1, TAF2, TAX1BP3, TBC1D1, TBX2, TCFL5, TDP1, TERF1, TFAM, TFEC, THAP4, THY1, TIMM17A, TMCC3, TMEM170A, TMEM254, TMEM255A, TMEM259, TMEM268, TMEM38A, TMEM41A, TMEM70, TMX1, TNFRSF13C, TNFRSF6B, TNMD, TNNI1, TNR, TNRC6A, TNS1, TOMM34, TOPAZ1, TP53TG5, TRA2A, TRAM1, TRIM36, TRIM59, TRRAP, TSC2, TSC22D2, TSPAN9, TTC13, TTC36, TUBGCP4, UBAP1, UBAP1L, USP10, UTP25, VAC14, VAMP1, VPREB3, VPS39, VPS45, WASHC4, WDFY2, WDR43, WDR44, WWP1, XPC, XYLT1, ZAP70, ZBTB10, ZBTB44, ZBTB8B, ZDHHC16, ZFAND3, ZFP92, ZMYND8, ZNF598, ZNF622, ZNRF1, ZPLD1
